Source: Rummagene, which extracts columns of genes from supplementary tables. Genes are given as human symbols even where the study used another organism, and not in the table's order.

Genes (22): BMI1, CBX2, CDKN2A, CHD3, HDAC1, HDAC4, IKBKE, MDC1, NR4A2, NUP153, NUP188, NUP85, PCNA, POM121, POM121C, PPARGC1A, RNF168, SATB2, SCMH1, SP100, ZBTB35, ZNF350
Column: 12935_2024_3323_MOESM1_ESM.csv--Unnamed_0

Paper: PMC11055338
